Paper: PMC10893969
Gene lists read by software from the paper's tables and supplementary files (Rummagene). Names were converted to human gene symbols, whatever the organism studied; row order is not kept.

Column: HBM-45-e26588-s001.docx-0-Gene
Genes (7): DRD1, DRD2, DRD4, DRD5, GPR143, SLC6A3, TH

Column: HBM-45-e26588-s001.docx-2-Gene
Genes (17): CHRFAM7A, CHRNA1, CHRNA10, CHRNA2, CHRNA3, CHRNA4, CHRNA5, CHRNA6, CHRNA7, CHRNA9, CHRNB1, CHRNB2, CHRNB3, CHRNB4, CHRND, CHRNE, CHRNG
